Paper: PMC9757608
Source: Rummagene, which extracts columns of genes from supplementary tables. Genes are given as human symbols even where the study used another organism, and not in the table's order.

Column: DataSheet_1.docx-0-Name; DataSheet_1.docx-1-Name
Caption: Click here for additional data file
Genes (9): SOX2, CRYAA, BMI1, TM4SF1, GAD2, FXR1, ZNF573, IGFBP2, BRAF
